Source: Rummagene, which extracts columns of genes from supplementary tables. Genes are given as human symbols even where the study used another organism, and not in the table's order.

Genes (13): AKT1, BRCA1, CASP3, IL1B, IL6, PTK2, PTPN11, STAT3, TERT, TJP1, TNF, TP53, VIM
Column: 41598_2025_5346_MOESM1_ESM.docx-0-Gene_name

Genes (13): CASP8, CD34, FOXO1, HMOX1, IL17A, IL2, IL4, MAPK3, MMP9, MYC, MYD88, PDGFRB, TGFB1
Column: 41598_2025_5346_MOESM1_ESM.docx-0-Gene_name_1

Genes (13): CASP9, CD44, CDH1, CTNNB1, IL10, IL1A, MTOR, NFKB1, PPARG, PTGS2, SIRT1, SOX9, TLR4
Column: 41598_2025_5346_MOESM1_ESM.docx-0-Gene_name_2

Genes (13): AREG, AXL, BCL2, CCND1, EGR1, HIF1A, HSP90AA1, MAPK8, MET, MMP2, NANOG, NFE2L2, STAT1
Column: 41598_2025_5346_MOESM1_ESM.docx-0-Gene_name_3

Genes (5): AREG, CASP9, CTNNB1, HIF1A, VIM
Column: 41598_2025_5346_MOESM1_ESM.docx-1-Receptors

Paper: PMC12217139
